Gene lists read by software from the paper's tables and supplementary files (Rummagene). Names were converted to human gene symbols, whatever the organism studied; row order is not kept.

Genes (6): ADAMTS13, ANGPT1, BMP6, BOC, DKK1, SLAMF7
Column: biomedicines-12-01137.nxml-Table_2-Protein

Paper: PMC11201283
